Paper: PMC7574382
Source: Rummagene, which extracts columns of genes from supplementary tables. Genes are given as human symbols even where the study used another organism, and not in the table's order.

Column: KEPI_A_1716491_SM9095.xlsx-Suppl_Table_7-Unnamed_5
Caption: Supplemental Material  Click here for additional data file
Genes (14): AHR E2F1 E2F4 ELK1 ETS1 ETV5 FOXO1 GATA2 GATA6 MZF1 NFIC SMAD3 SOX4 ZNF281

Column: KEPI_A_1716491_SM9095.xlsx-Suppl_Table_8-Unnamed_3
Caption: Supplemental Material  Click here for additional data file
Genes (144): AFF1 ARID1B ARID3A ARNT ASH2L ATF2 ATF3 ATF4 ATF7 BHLHE40 BRD4 BRD9 CBX1 CBX8 CEBPB CHD1 CREB1 CREB3L1 CREM CTBP1 CTCF DPF2 E2F1 E2F6 E4F1 EGR1 EHMT2 ELF1 EMSY EP300 EP400 ESR1 ESRRA ETS1 ETV4 EZH2 FOS FOSL2 FOXA1 FOXA2 FOXK2 FOXP1 GABPA GATA4 GATAD2B HDAC1 HDAC2 HDAC3 HMBOX1 HNF1A HNF4A HNF4G IKZF1 IKZF2 IRF1 IRF2 JUN JUND KDM1A KDM4A KDM4B L3MBTL2 LCORL LEF1 MAFF MAFK MAX MEF2A MEIS2 MGA MITF MNT MTA2 MYC NBN NCOR1 NFATC3 NFE2 NFE2L2 NFIC NFRKB NR2C1 NR2F1 NR2F2 NR2F6 NR3C1 NRF1 PHF8 PKNOX1 POLR2A POLR2G RAD21 RAD51 RBFOX2 RBM25 RCOR1 RELB REST RFX5 RNF2 RUNX3 RXRA SIN3A SKI SKIL SMARCA4 SMARCC2 SMARCE1 SMC3 SOX13 SOX6 SP1 SPI1 STAT3 SUZ12 TAF1 TAF9B TBL1XR1 TBP TBX21 TBX3 TCF12 TCF7 TEAD4 TF TFAP4 TRIM22 TRIM24 TRIM28 U2AF1 U2AF2 UBTF USF1 XRCC5 YY1 ZBTB11 ZBTB33 ZEB2 ZMYM3 ZNF24 ZNF318 ZNF384 ZNF592 ZNF830
